Source: Rummagene, which extracts columns of genes from supplementary tables. Genes are given as human symbols even where the study used another organism, and not in the table's order.

Genes (5): TNC, GAPDH, SCX, DCN, TNMD
Column: jes-33-019.nxml--Gene
Caption: control group. The PCR reaction was performed in triplicate. Primer sequences are shown in **Table 1**  Primers sequences used for qPCRGAPDHTNCDCNSCXTNMD

Paper: PMC9260033
